Gene lists read by software from the paper's tables and supplementary files (Rummagene). Names were converted to human gene symbols, whatever the organism studied; row order is not kept.

Genes (74): ACE ACTN3 ADIPOQ ADIPOR1 ADIPOR2 ADRB1 ADRB2 AGER AHSG APOA2 APOA4 APOA5 AR BDNF CASQ1 COL1A1 COMT CRP CYP11B2 DIO1 ENPP1 ESR1 ESR2 FABP2 FFAR1 FOXC2 GAD2 GFPT1 GHRHR GNAS GNB3 H6PD HSD11B1 HTR2C ICAM1 IGF1 IGF2 IL6 IL6R KCNJ11 KL LEP LEPR LIPC LPL LTA MC4R MCHR1 MKKS MTHFR MTTP NMB NOS3 NPY NPY2R NR0B2 NTRK2 PARD6A PLIN1 PPARG PPARGC1A PRDM2 PTPN1 PYY RETN SCD SELE SERPINE1 TAS2R38 TNF UCP1 UCP2 UCP3 VDR
Column: pgen.0030115.st004.doc-0-GENE; pgen.0030115.st003.doc-0-GENE
Caption: Tag SNP That Shows Strongest Association with Hip Circumference for Each Previously Identified Candidate GeneThe first column indicates the name of a previously identified candidate. The second column indicates the number of SNPs in our Affymetrix arrays that are either in the gene or constitute the best available tag (r 2 > 0.5) for a genic SNP. The next column indicates the number of HapMap SNPs within +/− 5 kb of the gene and the proportion of these that are covered at r 2 > 0.50 or r 2 > 0.80. The next columns indicate the SNP that showed strongest association in our analysis, the p-value, the tested allele and its frequency, and the estimated additive effect. The last column corresponds to the FDR incurred when all tested SNPs are considered and this test is declared significant.(163 KB DOC)  Click here for additional data file

Paper: PMC1934391
